Source: Rummagene, which extracts columns of genes from supplementary tables. Genes are given as human symbols even where the study used another organism, and not in the table's order.

Genes (25): CTSA HSH2D HIF1A CDA PARD6A GPR143 NCF1 HAMP GHRL GPR27 STAT2 H3C1 CCNL1 BBC3 METRNL C1R ECE1 INHBB ANKS1A TNK2 ZSWIM4 SIRPA MAP3K3 ALPL CMTM6
Column: 41598_2021_83110_MOESM6_ESM.xlsx-GSEA-GO-Unnamed_222
Caption: The CF patient demonstrated significant differences in expression for approximately 4670 genes (Supplementary Table **5**)  Supplementary Table 5

Genes (23): KPTN QSOX1 SLK RAB8B PIAS4 IER2 CDK7 KLF5 NCF2 IRAK2 INHBB TNFSF13B TOM1 LIMS2 NAIP INPP5J H3C4 C1RL NAV3 UBE2B PLN BST1 ADM
Column: 41598_2021_83110_MOESM6_ESM.xlsx-GSEA-GO-Unnamed_223
Caption: The CF patient demonstrated significant differences in expression for approximately 4670 genes (Supplementary Table **5**)  Supplementary Table 5

Genes (24): NCF2 WARS1 DUSP1 DISC1 ATF3 IFI6 NEDD9 UNC13D DGAT1 AANAT GLA GNAI3 VEGFA INPP5J CD274 SOD2 LMTK2 GZMM KDM6B RERE PSD DEDD2 CXCL16 MAP3K3
Column: 41598_2021_83110_MOESM6_ESM.xlsx-GSEA-GO-Unnamed_224
Caption: The CF patient demonstrated significant differences in expression for approximately 4670 genes (Supplementary Table **5**)  Supplementary Table 5

Genes (25): IFIT5 ANPEP PLK3 INKA2 RAB20 CASS4 IL1R1 IMPDH1 HSD3B7 WARS1 MYH10 SCARF1 HDAC5 SERPINB1 AQP9 BAD CISH SKIL SHOC2 PIAS4 BIK RHOV SRPK1 CASP4 CRYBA1
Column: 41598_2021_83110_MOESM6_ESM.xlsx-GSEA-GO-Unnamed_225
Caption: The CF patient demonstrated significant differences in expression for approximately 4670 genes (Supplementary Table **5**)  Supplementary Table 5

Genes (25): RANBP2 RASGRP4 INKA2 HTRA2 IER3 AP2A1 FES SLC16A3 BRI3 SDK1 SOD2 USF1 RAB43 ADORA2A FGF13 CCNG2 DNAJA1 ZC3HAV1 H2BC4 NAMPT SRGN TNFSF13B SELPLG S100A11 GRB2
Column: 41598_2021_83110_MOESM6_ESM.xlsx-GSEA-GO-Unnamed_226
Caption: The CF patient demonstrated significant differences in expression for approximately 4670 genes (Supplementary Table **5**)  Supplementary Table 5

Genes (25): H2BC12 ACTN1 KREMEN1 SKIL GPR17 BIN3 RAB24 STAT3 CCNG2 GHRL CALCOCO2 EXOSC4 SEMA4A SLC7A5 FTH1 DNAJB6 CADM4 UNC119 PLEKHM1 ARAP1 CCNJL LCP2 BAP1 XRN1 MAPK13
Column: 41598_2021_83110_MOESM6_ESM.xlsx-GSEA-GO-Unnamed_227
Caption: The CF patient demonstrated significant differences in expression for approximately 4670 genes (Supplementary Table **5**)  Supplementary Table 5

Genes (24): ALDOA UNC5A DNAJB9 RPS6KA5 CKAP4 NFE2L2 ZFP36L1 ADAM17 CCNJL EHD4 NAPA PPM1F PADI4 CCNL1 TNFRSF4 HTRA2 SPATA2 SLC26A8 CHRNB2 DGAT2 SYAP1 CDKN2D BAIAP2 GPR65
Column: 41598_2021_83110_MOESM6_ESM.xlsx-GSEA-GO-Unnamed_228
Caption: The CF patient demonstrated significant differences in expression for approximately 4670 genes (Supplementary Table **5**)  Supplementary Table 5

Genes (24): PLEK NMI PSENEN CCNL1 CKLF BAP1 PIM1 HMGCS1 IFIT3 CDK7 CHRNB2 APOL1 ADCY4 FOLR3 MBOAT7 PPIF SESN2 CXCR3 SEMA3C SLC15A4 BATF2 INSIG1 RILP TNFRSF8
Column: 41598_2021_83110_MOESM6_ESM.xlsx-GSEA-GO-Unnamed_229
Caption: The CF patient demonstrated significant differences in expression for approximately 4670 genes (Supplementary Table **5**)  Supplementary Table 5

Genes (24): VPS18 CDK7 CLEC7A IRAG2 TP53BP2 PFKFB3 HCAR2 CSF3R ARID5A FMNL1 CACUL1 MAPKAPK2 ADIPOR1 QPCT SMTNL1 FUT7 RICTOR MYH9 IFIT2 NCF4 GGA1 TSPO MYADM LPIN2
Column: 41598_2021_83110_MOESM6_ESM.xlsx-GSEA-GO-Unnamed_230
Caption: The CF patient demonstrated significant differences in expression for approximately 4670 genes (Supplementary Table **5**)  Supplementary Table 5

Genes (25): ZBP1 MSRB1 FURIN RAB33B CASP5 PLAGL2 TNFSF14 CAMKK1 SQSTM1 SMCHD1 PFKFB4 ZMIZ1 ALPK1 EP300 IVNS1ABP RAB1B LTC4S FAM89B KLF16 DNAAF11 LMTK2 FERMT3 CTSA NAIP YPEL5
Column: 41598_2021_83110_MOESM6_ESM.xlsx-GSEA-GO-Unnamed_231
Caption: The CF patient demonstrated significant differences in expression for approximately 4670 genes (Supplementary Table **5**)  Supplementary Table 5

Genes (24): TFG CFAP43 SGK1 KCNE1 FTL RNF149 EIF5A PIK3CD NCOA2 CYREN CAMSAP3 ADRA2B PELI2 MAP3K8 TOPORS FES SEMG1 TREML2 BAD IKBKG PRDX5 IL31RA PANX2 METRNL
Column: 41598_2021_83110_MOESM6_ESM.xlsx-GSEA-GO-Unnamed_232
Caption: The CF patient demonstrated significant differences in expression for approximately 4670 genes (Supplementary Table **5**)  Supplementary Table 5

Genes (22): SECTM1 HSD11B2 IL10RB RSPH9 ARF1 ITPRIP PIM2 SPRY3 CCM2L SERPINB1 GNA15 NFKBIA CCDC88B CREBRF LYPD8 BCL2A1 EHD1 PLTP EMD ZFP36L1 DCUN1D3 GCA
Column: 41598_2021_83110_MOESM6_ESM.xlsx-GSEA-GO-Unnamed_233
Caption: The CF patient demonstrated significant differences in expression for approximately 4670 genes (Supplementary Table **5**)  Supplementary Table 5

Genes (22): SLC35B2 GCH1 PFKFB2 PSMB10 COL18A1 PSTPIP2 GALNS IDO1 IL15RA CREBRF ROCK1 SOCS3 CPEB4 SCYL1 RGS19 MAPK8IP2 DOCK4 SH3GL1 CARD16 DUSP2 DUSP1 GOLGA2
Column: 41598_2021_83110_MOESM6_ESM.xlsx-GSEA-GO-Unnamed_234
Caption: The CF patient demonstrated significant differences in expression for approximately 4670 genes (Supplementary Table **5**)  Supplementary Table 5

Genes (21): PP2D1 CANT1 PSME2 SIRT6 MAP2K7 UBE2S RANBP2 FSCN1 TMF1 CHERP POFUT2 OSGIN1 PSMB9 RIC8A DNAJB9 KIAA0319 BTG2 NAPRT VASN STX3 ELF4
Column: 41598_2021_83110_MOESM6_ESM.xlsx-GSEA-GO-Unnamed_235
Caption: The CF patient demonstrated significant differences in expression for approximately 4670 genes (Supplementary Table **5**)  Supplementary Table 5

Genes (21): RNF31 STX1A RAB21 STK40 RHBDF2 PLIN5 BAK1 CISH HSPA6 TLE4 HDAC5 SHISA5 HOXA2 PSME1 RCVRN MVP USF1 SEC16A ADAMTSL4 PSMB3 FZR1
Column: 41598_2021_83110_MOESM6_ESM.xlsx-GSEA-GO-Unnamed_236
Caption: The CF patient demonstrated significant differences in expression for approximately 4670 genes (Supplementary Table **5**)  Supplementary Table 5

Genes (21): RGS2 CRISPLD2 UGCG BRAT1 KREMEN1 AGAP2 RCVRN SNX10 LY96 SLA BAIAP3 CHST11 HK2 CACNA1E CHRM4 PSMB9 RBCK1 CNIH2 C9orf72 USP42 S100P
Column: 41598_2021_83110_MOESM6_ESM.xlsx-GSEA-GO-Unnamed_237
Caption: The CF patient demonstrated significant differences in expression for approximately 4670 genes (Supplementary Table **5**)  Supplementary Table 5

Genes (21): ADAR KCNQ1 CACNA1D HK2 NUCB1 UBE2M PLEKHO2 CSNK1G2 FLOT1 IQSEC1 TNFRSF9 CAMKK2 PACSIN2 AGAP2 MNT PIM1 LILRB2 CDA PSMB3 LYPLA2 SFRP2
Column: 41598_2021_83110_MOESM6_ESM.xlsx-GSEA-GO-Unnamed_238
Caption: The CF patient demonstrated significant differences in expression for approximately 4670 genes (Supplementary Table **5**)  Supplementary Table 5

Genes (21): SORT1 KMT2D UBE2D3 MYBPC3 PTPRE GADD45G NIBAN1 ARHGDIA AP2A1 HERC5 TNFRSF10C KCNJ2 VEGFA TALDO1 PARP14 QSOX1 DAPK2 H3C1 ZBTB7B KIRREL3 SHOC2
Column: 41598_2021_83110_MOESM6_ESM.xlsx-GSEA-GO-Unnamed_239
Caption: The CF patient demonstrated significant differences in expression for approximately 4670 genes (Supplementary Table **5**)  Supplementary Table 5

Genes (21): CYRIB PLEKHM1 YTHDF3 AZIN1 ATP6V0B MICALL2 CREBBP IL13RA1 PFKFB2 RASSF5 IGF1R PXT1 GLA H3C4 PPP4R2 KDM5B PLK3 HCK DTX3L ITGB4 TLE3
Column: 41598_2021_83110_MOESM6_ESM.xlsx-GSEA-GO-Unnamed_240
Caption: The CF patient demonstrated significant differences in expression for approximately 4670 genes (Supplementary Table **5**)  Supplementary Table 5

Genes (20): BOD1L1 RARA IFNGR2 GLUL PITPNA IMPDH1 FFAR3 PIK3AP1 RP2 RNF149 MCOLN1 GPR37L1 TRIM21 GLIS2 RNF40 DDAH2 PLET1 ZFP36 CETP VDR
Column: 41598_2021_83110_MOESM6_ESM.xlsx-GSEA-GO-Unnamed_241
Caption: The CF patient demonstrated significant differences in expression for approximately 4670 genes (Supplementary Table **5**)  Supplementary Table 5

Genes (19): NADK TNIP1 SLC31A2 KDM5B S100A11 LMNB1 RNF213 NAA38 MCAM JDP2 SPRY3 PARP10 LCP1 SRPK1 C5AR2 AP1M2 VDR DCST1 PPP1R3B
Column: 41598_2021_83110_MOESM6_ESM.xlsx-GSEA-GO-Unnamed_242
Caption: The CF patient demonstrated significant differences in expression for approximately 4670 genes (Supplementary Table **5**)  Supplementary Table 5

Genes (19): WDR48 LPAR2 GPR27 IL17REL CLK3 DUSP2 FTH1 SAMSN1 TANK GABARAPL1 TXN ANKRD13A SMPDL3B APOA2 LAMB3 LHFPL2 GRB2 EPN1 SRF
Column: 41598_2021_83110_MOESM6_ESM.xlsx-GSEA-GO-Unnamed_243
Caption: The CF patient demonstrated significant differences in expression for approximately 4670 genes (Supplementary Table **5**)  Supplementary Table 5

Genes (20): TMEM88 ANKRD13D STARD10 RAPGEF3 S1PR4 HLX SIRT6 INPP5K SEPTIN4 ALPK1 PHF1 CDK16 TAPBP CLRN1 CYRIB GGT1 ALDOA MVP PP2D1 GADD45B
Column: 41598_2021_83110_MOESM6_ESM.xlsx-GSEA-GO-Unnamed_244
Caption: The CF patient demonstrated significant differences in expression for approximately 4670 genes (Supplementary Table **5**)  Supplementary Table 5

Genes (19): MAP3K11 TYK2 HSH2D DMRTC2 TIFA TBC1D30 STK40 ADORA2A RAB8B HRH2 CDA NDE1 FOLR3 PTP4A3 NBN KCNH2 DYSF FOS COPE
Column: 41598_2021_83110_MOESM6_ESM.xlsx-GSEA-GO-Unnamed_245
Caption: The CF patient demonstrated significant differences in expression for approximately 4670 genes (Supplementary Table **5**)  Supplementary Table 5

Genes (19): PHF23 TMEM119 AP3B2 STAT2 TREML4 DRC1 CDC34 SKAP2 CCN3 QPCT MEFV SEMA4A CSF2RB MAP3K2 ACSL3 TBC1D10B C9orf72 BEST1 RAB8A
Column: 41598_2021_83110_MOESM6_ESM.xlsx-GSEA-GO-Unnamed_246
Caption: The CF patient demonstrated significant differences in expression for approximately 4670 genes (Supplementary Table **5**)  Supplementary Table 5

Genes (19): HCAR2 CSNK1D TAP2 SMURF1 SPI1 SH3BP1 SPRTN MIIP RAB5A ULK1 VPS9D1 SASH3 RRAD RELL1 YPEL5 UBE2D1 MIDN USP10 CASP4
Column: 41598_2021_83110_MOESM6_ESM.xlsx-GSEA-GO-Unnamed_247
Caption: The CF patient demonstrated significant differences in expression for approximately 4670 genes (Supplementary Table **5**)  Supplementary Table 5

Genes (19): SEMA7A NLGN3 DNAH17 SYNGR2 ING2 FUT7 MUC5B REM2 RAP1GAP PFKFB3 PSENEN DOCK5 FTL ZYX PIM3 PPP4R2 JARID2 APC2 ADAP1
Column: 41598_2021_83110_MOESM6_ESM.xlsx-GSEA-GO-Unnamed_248
Caption: The CF patient demonstrated significant differences in expression for approximately 4670 genes (Supplementary Table **5**)  Supplementary Table 5

Genes (19): TSG101 GRB10 ICAM3 GCA PRDM5 ATG3 NCF4 GCH1 KMT2B ANKS1A PFKFB4 DIABLO EPB41L5 RALBP1 SASH3 CD274 RGL3 GRK2 DNAJA1
Column: 41598_2021_83110_MOESM6_ESM.xlsx-GSEA-GO-Unnamed_249
Caption: The CF patient demonstrated significant differences in expression for approximately 4670 genes (Supplementary Table **5**)  Supplementary Table 5

Genes (19): SMTNL1 ITPRIP SIPA1 CADM4 DCP1A LIMK1 CHMP2A SGK3 ELL ASPH CRB2 EPG5 TLE4 RTN2 LTC4S TRIM21 BAD GALNS IER2
Column: 41598_2021_83110_MOESM6_ESM.xlsx-GSEA-GO-Unnamed_250
Caption: The CF patient demonstrated significant differences in expression for approximately 4670 genes (Supplementary Table **5**)  Supplementary Table 5

Genes (19): TYK2 GNAI2 AANAT CDKN2D KCNK5 TNFSF13B G0S2 ELMO2 ULK1 TRAFD1 RERE TMEM132D NAPRT PARD6A CSNK1A1L MID1IP1 SIPA1L1 NUMB WWP2
Column: 41598_2021_83110_MOESM6_ESM.xlsx-GSEA-GO-Unnamed_251
Caption: The CF patient demonstrated significant differences in expression for approximately 4670 genes (Supplementary Table **5**)  Supplementary Table 5

Genes (19): HSPA6 TREM1 SH3BP5 SH2D3C NUAK2 LCP2 SESN2 GBP2 PLXNC1 EIF4A3 ST3GAL6 BAIAP3 KCNJ15 MYO9B ALOX5AP SLC7A5 MTMR3 WIPF2 HSD3B7
Column: 41598_2021_83110_MOESM6_ESM.xlsx-GSEA-GO-Unnamed_252
Caption: The CF patient demonstrated significant differences in expression for approximately 4670 genes (Supplementary Table **5**)  Supplementary Table 5

Genes (17): MT2A GRINA GMIP OAZ1 SH2D3A F12 SLC16A3 CRISPLD2 NFIL3 PPP1R9B RAB21 CDH4 CAMK1G CR1L CHRNB2 KCNH4 UNC5A
Column: 41598_2021_83110_MOESM6_ESM.xlsx-GSEA-GO-Unnamed_253
Caption: The CF patient demonstrated significant differences in expression for approximately 4670 genes (Supplementary Table **5**)  Supplementary Table 5

Genes (17): PLEK WBP2 SIGLEC10 RAB11FIP1 RFX2 PDLIM7 LIMK2 IFI30 OAZ2 PLEKHO2 BIN3 ROPN1L FANCA KCNH3 IER3 RALGAPA2 EMD
Column: 41598_2021_83110_MOESM6_ESM.xlsx-GSEA-GO-Unnamed_254
Caption: The CF patient demonstrated significant differences in expression for approximately 4670 genes (Supplementary Table **5**)  Supplementary Table 5

Genes (17): MYH9 ARHGAP26 SLC26A8 LATS2 CRTC2 PIGA RGS19 KCNH7 SIRT6 SCN3B IFI35 SIRT2 NAPA ZBTB7B SFN RNF144B MKNK2
Column: 41598_2021_83110_MOESM6_ESM.xlsx-GSEA-GO-Unnamed_255
Caption: The CF patient demonstrated significant differences in expression for approximately 4670 genes (Supplementary Table **5**)  Supplementary Table 5

Genes (15): VPS18 RXRA NUB1 KCNK7 MED25 FKBP8 VASN MBOAT7 BMX PLEKHG6 NCF1 CYRIB FERMT3 B4GALT5 PPP4R2
Column: 41598_2021_83110_MOESM6_ESM.xlsx-GSEA-GO-Unnamed_256
Caption: The CF patient demonstrated significant differences in expression for approximately 4670 genes (Supplementary Table **5**)  Supplementary Table 5

Genes (16): DNAJB6 GPSM3 COP1 KCNE1 RARA ADRA2B FMNL1 TESK2 CXCL16 SLA INPP5J MCTP1 CRACR2B ARAP3 SOX6 NAIP
Column: 41598_2021_83110_MOESM6_ESM.xlsx-GSEA-GO-Unnamed_257
Caption: The CF patient demonstrated significant differences in expression for approximately 4670 genes (Supplementary Table **5**)  Supplementary Table 5

Genes (15): INSIG1 PINK1 EPAS1 CSNK1G2 THEMIS2 TAGAP DNAAF11 MAK EHD1 GBP4 WARS1 LCP1 NCF2 RNF19B SPI1
Column: 41598_2021_83110_MOESM6_ESM.xlsx-GSEA-GO-Unnamed_258
Caption: The CF patient demonstrated significant differences in expression for approximately 4670 genes (Supplementary Table **5**)  Supplementary Table 5

Genes (14): LTBR GRB2 DBN1 SIPA1L2 SRPK1 GBP6 SH3GL1 MAPK8IP1 SORL1 LIMS2 INKA2 DCLK3 CFAP43 AURKAIP1
Column: 41598_2021_83110_MOESM6_ESM.xlsx-GSEA-GO-Unnamed_259
Caption: The CF patient demonstrated significant differences in expression for approximately 4670 genes (Supplementary Table **5**)  Supplementary Table 5

Genes (13): BCL2A1 RNF10 RSPH9 H2BC4 GBP7 DEDD2 GUCY2C VSIR HLX SELPLG CCNG2 FURIN SMCHD1
Column: 41598_2021_83110_MOESM6_ESM.xlsx-GSEA-GO-Unnamed_260
Caption: The CF patient demonstrated significant differences in expression for approximately 4670 genes (Supplementary Table **5**)  Supplementary Table 5

Genes (14): CCNJL MAP1LC3A NHERF4 TNFSF14 WLS PSTPIP2 EFNB2 BIK CYREN USP15 ETV5 NBN HAMP H2BC12
Column: 41598_2021_83110_MOESM6_ESM.xlsx-GSEA-GO-Unnamed_261
Caption: The CF patient demonstrated significant differences in expression for approximately 4670 genes (Supplementary Table **5**)  Supplementary Table 5

Genes (14): KCNQ1 TOP1 PADI4 MAP3K8 CHSY1 SEMA4A IER5 CRABP2 UBR2 PDCD1 STEAP4 PDCD4 IGSF9 CCNL1
Column: 41598_2021_83110_MOESM6_ESM.xlsx-GSEA-GO-Unnamed_262
Caption: The CF patient demonstrated significant differences in expression for approximately 4670 genes (Supplementary Table **5**)  Supplementary Table 5

Genes (14): ZMIZ1 PPP4C MLKL SREBF1 APOL1 CDK7 SHKBP1 SASH3 GGT5 TMEM127 ISL2 ITM2B ZNF219 ZFP36L1
Column: 41598_2021_83110_MOESM6_ESM.xlsx-GSEA-GO-Unnamed_263
Caption: The CF patient demonstrated significant differences in expression for approximately 4670 genes (Supplementary Table **5**)  Supplementary Table 5

Genes (14): FUT7 LMTK2 SUCO SERPIND1 SRF ARFGAP3 PDE2A YPEL3 ARID5A MGRN1 TBL1X GATA1 CDC42BPG ELAPOR1
Column: 41598_2021_83110_MOESM6_ESM.xlsx-GSEA-GO-Unnamed_264
Caption: The CF patient demonstrated significant differences in expression for approximately 4670 genes (Supplementary Table **5**)  Supplementary Table 5

Genes (13): MAST3 ANGPT1 GPR17 SART1 WWC3 SLIT1 KIF13A ACSL3 FBXL15 PHACTR1 DEF8 MSRB1 KLF5
Column: 41598_2021_83110_MOESM6_ESM.xlsx-GSEA-GO-Unnamed_265
Caption: The CF patient demonstrated significant differences in expression for approximately 4670 genes (Supplementary Table **5**)  Supplementary Table 5

Genes (13): PNPLA8 BAIAP2 SEMG1 TYMP MKNK1 MAML3 CARD19 BATF3 PLIN3 NFE2L2 SAMSN1 ZNF516 BOD1L1
Column: 41598_2021_83110_MOESM6_ESM.xlsx-GSEA-GO-Unnamed_266
Caption: The CF patient demonstrated significant differences in expression for approximately 4670 genes (Supplementary Table **5**)  Supplementary Table 5

Genes (13): PLN CDK11B PTH2R VMP1 MTX1 CXCR3 FNIP1 FCGRT VASP BAK1 LYPD8 GRIP2 PPP1R3B
Column: 41598_2021_83110_MOESM6_ESM.xlsx-GSEA-GO-Unnamed_267
Caption: The CF patient demonstrated significant differences in expression for approximately 4670 genes (Supplementary Table **5**)  Supplementary Table 5

Genes (12): SHB PDCD1LG2 PRELID1 BMP2 CSF3R CYTH4 CMTM1 LIMK1 BASP1 HCAR2 PLEKHB2 CDK11A
Column: 41598_2021_83110_MOESM6_ESM.xlsx-GSEA-GO-Unnamed_268
Caption: The CF patient demonstrated significant differences in expression for approximately 4670 genes (Supplementary Table **5**)  Supplementary Table 5

Genes (12): ELMO2 PREX1 PLEKHM2 SEZ6 SRGN LST1 ZC3H3 G6PD CMTM2 LMTK1 BATF3 KLF4
Column: 41598_2021_83110_MOESM6_ESM.xlsx-GSEA-GO-Unnamed_269
Caption: The CF patient demonstrated significant differences in expression for approximately 4670 genes (Supplementary Table **5**)  Supplementary Table 5

Genes (12): WIPF2 ARHGEF40 LASP1 JMJD6 DOK4 SBF2 CREB3 BAK1 N4BP1 ACTN1 TRPM6 MAPK13
Column: 41598_2021_83110_MOESM6_ESM.xlsx-GSEA-GO-Unnamed_270
Caption: The CF patient demonstrated significant differences in expression for approximately 4670 genes (Supplementary Table **5**)  Supplementary Table 5

Genes (11): CSK SPOPL CHD4 FBXW7 CHMP1A TSHZ3 SPATA2 F5 PDCD1LG2 CR1L ALPK3
Column: 41598_2021_83110_MOESM6_ESM.xlsx-GSEA-GO-Unnamed_271
Caption: The CF patient demonstrated significant differences in expression for approximately 4670 genes (Supplementary Table **5**)  Supplementary Table 5

Genes (10): RASSF2 LITAF CDK16 FRY SH3BP2 CCRL2 FLOT2 UBAP1 GPAT3 CDK14
Column: 41598_2021_83110_MOESM6_ESM.xlsx-GSEA-GO-Unnamed_272
Caption: The CF patient demonstrated significant differences in expression for approximately 4670 genes (Supplementary Table **5**)  Supplementary Table 5

Genes (8): GRK6 TSPO PDLIM4 TAF13 EPHB1 IL17C PRKD2 STX11
Column: 41598_2021_83110_MOESM6_ESM.xlsx-GSEA-GO-Unnamed_273
Caption: The CF patient demonstrated significant differences in expression for approximately 4670 genes (Supplementary Table **5**)  Supplementary Table 5

Genes (6): RABGEF1 LY96 MAPK8IP1 CFLAR CACNA1D DAPK2
Column: 41598_2021_83110_MOESM6_ESM.xlsx-GSEA-GO-Unnamed_274
Caption: The CF patient demonstrated significant differences in expression for approximately 4670 genes (Supplementary Table **5**)  Supplementary Table 5

Genes (6): FLOT1 RALB VSIR MPP1 TUBA1A PDE4B
Column: 41598_2021_83110_MOESM6_ESM.xlsx-GSEA-GO-Unnamed_275
Caption: The CF patient demonstrated significant differences in expression for approximately 4670 genes (Supplementary Table **5**)  Supplementary Table 5

Genes (6): TRIB1 UBE2D3 MYH10 EFNB2 SH2B2 SNX20
Column: 41598_2021_83110_MOESM6_ESM.xlsx-GSEA-GO-Unnamed_276
Caption: The CF patient demonstrated significant differences in expression for approximately 4670 genes (Supplementary Table **5**)  Supplementary Table 5

Genes (6): SLC66A1 PDCD1 DDIT3 CREBBP BTNL8 RAB33B
Column: 41598_2021_83110_MOESM6_ESM.xlsx-GSEA-GO-Unnamed_277
Caption: The CF patient demonstrated significant differences in expression for approximately 4670 genes (Supplementary Table **5**)  Supplementary Table 5

Genes (6): ICAM5 ZMIZ1 PIK3AP1 FAP SDF4 GNB2
Column: 41598_2021_83110_MOESM6_ESM.xlsx-GSEA-GO-Unnamed_278
Caption: The CF patient demonstrated significant differences in expression for approximately 4670 genes (Supplementary Table **5**)  Supplementary Table 5

Genes (6): GATA1 PPP1R15B PILRA TNIP1 ATG16L2 BLOC1S6
Column: 41598_2021_83110_MOESM6_ESM.xlsx-GSEA-GO-Unnamed_279
Caption: The CF patient demonstrated significant differences in expression for approximately 4670 genes (Supplementary Table **5**)  Supplementary Table 5

Genes (6): SART1 LIN7A LOXL1 WDR45B KMT2D SMPDL3B
Column: 41598_2021_83110_MOESM6_ESM.xlsx-GSEA-GO-Unnamed_280
Caption: The CF patient demonstrated significant differences in expression for approximately 4670 genes (Supplementary Table **5**)  Supplementary Table 5

Genes (6): SAMSN1 TNFAIP2 MAP1LC3B ALPK1 KMT2B PIM2
Column: 41598_2021_83110_MOESM6_ESM.xlsx-GSEA-GO-Unnamed_281
Caption: The CF patient demonstrated significant differences in expression for approximately 4670 genes (Supplementary Table **5**)  Supplementary Table 5

Genes (6): TAGLN2 FNIP1 ESRRA MAP1LC3B2 IVNS1ABP TIFA
Column: 41598_2021_83110_MOESM6_ESM.xlsx-GSEA-GO-Unnamed_282
Caption: The CF patient demonstrated significant differences in expression for approximately 4670 genes (Supplementary Table **5**)  Supplementary Table 5

Genes (5): TREML4 BAIAP2L1 PRELID1 TFE3 WDFY3
Column: 41598_2021_83110_MOESM6_ESM.xlsx-GSEA-GO-Unnamed_283
Caption: The CF patient demonstrated significant differences in expression for approximately 4670 genes (Supplementary Table **5**)  Supplementary Table 5

Genes (6): PANX2 UBE2D1 H4C4 LST1 AP5B1 GJB6
Column: 41598_2021_83110_MOESM6_ESM.xlsx-GSEA-GO-Unnamed_284
Caption: The CF patient demonstrated significant differences in expression for approximately 4670 genes (Supplementary Table **5**)  Supplementary Table 5

Genes (6): MUC5B RCN3 PGAP6 H4C3 DNAJB9 NR1I3
Column: 41598_2021_83110_MOESM6_ESM.xlsx-GSEA-GO-Unnamed_285
Caption: The CF patient demonstrated significant differences in expression for approximately 4670 genes (Supplementary Table **5**)  Supplementary Table 5

Genes (6): CMPK2 ASTL H4C8 SLC15A3 PFKFB2 ICAM3
Column: 41598_2021_83110_MOESM6_ESM.xlsx-GSEA-GO-Unnamed_286
Caption: The CF patient demonstrated significant differences in expression for approximately 4670 genes (Supplementary Table **5**)  Supplementary Table 5

Genes (6): LRRC17 GLUL EPG5 ARID3A PIK3R5 NFKBIB
Column: 41598_2021_83110_MOESM6_ESM.xlsx-GSEA-GO-Unnamed_287
Caption: The CF patient demonstrated significant differences in expression for approximately 4670 genes (Supplementary Table **5**)  Supplementary Table 5

Genes (6): ATG2A NADK TRAFD1 H3-3B GNA13 ALPL
Column: 41598_2021_83110_MOESM6_ESM.xlsx-GSEA-GO-Unnamed_288
Caption: The CF patient demonstrated significant differences in expression for approximately 4670 genes (Supplementary Table **5**)  Supplementary Table 5

Genes (5): GPR27 GK TREM1 HSH2D COXFA4L3
Column: 41598_2021_83110_MOESM6_ESM.xlsx-GSEA-GO-Unnamed_289
Caption: The CF patient demonstrated significant differences in expression for approximately 4670 genes (Supplementary Table **5**)  Supplementary Table 5

Genes (58): IL1RN SEMA3B PLAU LTB CMTM2 FGF13 CXCL16 TYMP VEGFA SECTM1 TNFSF13 OSM LTBP2 IL17C CXCL8 SEMA4A CMTM6 OSGIN1 CXCL1 INHBB CKLF CCL3 SLIT1 ENDOU S100A6 GMFG CSF1 TOR2A ADM2 SEMA3C BMP2 GHRL MDK GRN SEMA7A NAMPT TNFSF14 JAG1 SEMA4B TGFA TG IL27 TNFSF13B IFNL1 HAMP TNFSF10 CCN3 TNF CHGA EDN1 ADM PROK2 SEMA4D TGFB1 CMTM1 GDF15 IL1B CCL19
Column: 41598_2021_83110_MOESM6_ESM.xlsx-Gene_family_analysis-Unnamed_1
Caption: The CF patient demonstrated significant differences in expression for approximately 4670 genes (Supplementary Table **5**)  Supplementary Table 5

Genes (234): ZNF222 ZNF319 KIAA0040 WDR45B TSC22D3 TRIOBP NFYC NFE2 TULP2 FOXO3 ETS2 CIRSR STAT3 CBX6 ISL2 NCOA1 BAZ1A MNT SOX6 SERTAD2 CREBBP ZFPL1 HIF1A NR1H2 IRF5 ESRRA STAT1 ZKSCAN5 LITAF RBPJ GATA1 ZBTB7B MED12 SUPT4H1 VDR ARID5A TRIM22 TMF1 ZNF516 CORO1A ZNF324 MAFK SIAH2 RLF ATF6B SPI1 DTX2 NFYA MXD1 ARID3B USF1 ECD KLF10 AFF1 EPAS1 RFX1 PRDM5 KLF5 TAF13 ATF3 IRF2 RLIM ZNF200 NFKB2 FOSL2 PPARD RNF24 BRD2 BAZ2B MEF2D TSC22D2 DDIT3 E2F3 EP300 NFKB1 BANP CEBPB PLAGL2 ZBTB43 GCM1 RARA POU5F2 HIVEP1 PER2 MORF4L2 KLF16 IRF1 ZFAND6 HLX SUPT5H RERE DCP1A SREBF1 MAFF NFIC RFXANK DRAP1 ETV6 TSC22D4 RXRA NFIL3 ETV4 CHD4 IER2 KMT2D CASZ1 ZNF281 ZNF267 ZBTB17 GTF2F1 KDM5C PML FOS TRIM25 ZNF414 RNF10 NMI NCOA2 NFKBIA GLI1 RNF112 CREB3 HDAC4 TFEB SAMD4B ZBTB48 FOXO4 ELF1 MXD3 ZFP36 GTPBP1 NFKBIB PLAGL1 RCVRN ZNF646 KAT7 TMEM259 ZNF117 NFKBIE E4F1 JARID2 KLF4 BMAL1 NR3C1 LYL1 HMGA1 PHRF1 ZNF274 ZBTB7A ZFAND3 CNPY3 TBC1D10B PRDM8 NR6A1 BATF CHD1 AFF4 KLHL21 STAT5B MTF1 ANP32A TFE3 ETV5 JUNB CIC PBX2 ZNF746 TAF10 ETV3 BAZ2A KLF6 NUFIP2 ETV7 GLIS2 STAT2 ZNF136 TRIM26 HOXA2 MAPK8IP1 PTTG1IP MEFV NFE2L2 GTF2F2 MED16 RFX2 TRIP6 ERF RNF13 SRF ZNF213 MAFG POU5F1 BHLHE40 ZNF552 SNAI3 ZNF473 PHTF1 BACH1 REL MED15 RELB ALYREF RCOR1 ZFX ZNF219 PCGF3 NFAT5 CBX4 BCL6 ZNF250 STAT5A TSHZ3 MSRB2 SRA1 KAT5 THRAP3 RELA ZNF230 CREB5 SNAPC2 CDK7 MAML3 MLLT1 ELF4 BATF3 IRF9 BRD4 ARID3A BCLAF1 BCL3 IRF7 SAP30BP MED26 NR1I3
Column: 41598_2021_83110_MOESM6_ESM.xlsx-Gene_family_analysis-Unnamed_2
Caption: The CF patient demonstrated significant differences in expression for approximately 4670 genes (Supplementary Table **5**)  Supplementary Table 5

Genes (7): TSHZ3 HOXA2 PBX2 HLX ISL2 POU5F1 POU5F2
Column: 41598_2021_83110_MOESM6_ESM.xlsx-Gene_family_analysis-Unnamed_3
Caption: The CF patient demonstrated significant differences in expression for approximately 4670 genes (Supplementary Table **5**)  Supplementary Table 5

Genes (105): TNFRSF1B SIGLEC9 CD53 ALCAM LAMP2 BSG CD37 MCAM CD300A TLR6 CD14 MME JAG1 ENTPD1 TNFRSF1A CD274 TFRC PLXNC1 C5AR1 TLR2 CD59 F11R IL2RG CD7 LILRB3 CD58 CEACAM3 CR1 TLR8 ITGAX FCAR IL6R FUT4 SEMA7A LILRA6 IL18RAP IL1R1 PDCD1 IFNGR1 LAMP1 CD177 FCGR2A ADGRE2 ANPEP SIGLEC5 CD46 SELPLG CD63 TLR1 TLR10 LILRA5 ITGB2 TNFSF10 GYPC TLR4 ADAM17 IL10RB ITGB4 TNFRSF4 LILRB2 CD55 IFITM1 SELL IGF2R LAMP3 IL13RA1 ADGRE5 GGT1 ICAM3 SIRPA CSF2RB ICAM1 ITGAD PDCD1LG2 IL1R2 CEACAM1 PTPRC TNFSF14 TNFSF13B BST1 FCGR1A ITGA1 TNFRSF9 LILRA2 BST2 IL18R1 CXCR1 IL17RA TNFSF13 CXCR3 ITGAM IL4R PLAUR CD93 IL12RB1 TNFRSF10C SIRPB1 PTPRJ CD82 TLR9 IGF1R CSF3R FAS TNFRSF8 SEMA4D
Column: 41598_2021_83110_MOESM6_ESM.xlsx-Gene_family_analysis-Unnamed_4
Caption: The CF patient demonstrated significant differences in expression for approximately 4670 genes (Supplementary Table **5**)  Supplementary Table 5

Genes (125): ALPK3 SLC67A1 MAP2K6 DCLK3 LMTK1 CAMK1G PINK1 MKNK1 MAPK14 CHUK MAPK13 CSNK1A1L BCKDK TRPM6 NRBP1 PTK2B PRKD2 CSK EIF2AK2 STK35 PLK3 CSNK1D HIPK1 CDC42BPG RIPK1 ARAF PDPK1 CAMK1D HCK SLK PIM3 MAP3K8 STK38L IGF1R MAPK3 STK40 LIMK1 ERN1 CDK16 GRK6 NEK6 CAMKK2 PDK1 BMX IRAK3 CSNK1A1 CDK11A TNK2 ULK1 CDK17 CDKL5 STK4 MAPKAPK2 BRD2 LIMK2 MAST3 CDK19 STK17B PHKG2 SRPK1 AKT1 SNRK CAMKK1 RIOK3 MAK TEC LYN EPHB1 RPS6KA5 RAF1 CDK7 SGK1 MLKL ROCK1 DAPK1 LMTK2 RIPK2 CDK14 BRD4 CLK3 PAK1 PRKCD RPS6KA1 MAP2K2 DAPK3 PKN2 TRIB1 SCYL1 MKNK2 MAPK6 MARK2 STK10 TWF2 GUCY2C MAP3K2 MAP4K4 NUAK2 KSR1 MAP3K3 FES MAP3K5 OXSR1 FGR MAP2K7 GRK2 DAPK2 TESK2 TBK1 ALPK1 PIM2 LATS2 IRAK2 PIM1 BRAF SIK3 SGK3 TYK2 SRPK2 CAMK2G PRKACA CSNK1G2 MAP3K11 MAP2K3 LRRK2 LRRK1
Column: 41598_2021_83110_MOESM6_ESM.xlsx-Gene_family_analysis-Unnamed_5
Caption: The CF patient demonstrated significant differences in expression for approximately 4670 genes (Supplementary Table **5**)  Supplementary Table 5

Paper: PMC7895922 (part 6 of 6)
